Gene lists read by software from the paper's tables and supplementary files (Rummagene). Names were converted to human gene symbols, whatever the organism studied; row order is not kept.

Genes (32): ACTB ACTN2 ALDOA ALDOC CASQ1 FHL1 HBB HBD LDB3 MYG1 MYH1 MYH13 MYH2 MYH3 MYH4 MYH7 MYL1 MYL3 MYL6 MYL6B MYOM2 MYOZ1 SCN2A TNNC1 TNNC2 TNNI1 TNNI2 TNNT1 TNNT3 TPM1 TPM2 TPM3
Column: proteomes-04-00015.nxml--Accession
Caption: 5295 ± 8146; Sequence coverage: 34.6% ± 20.4%; Number of peptides: 10 ± 17; **Table 2**  List of myofibrillar proteins identified by LC-MS-MS in a pooled standardMYH3MYH13MYH7MYH1MYH2MYH4MYOM2MYPC1ACTN2LDB3ALBUK2C1PDLI5K1C10ATPBDESMVIMEENOBCASQ1KCRMACTSACTBALDOAALDOCFHL1G3PTNNT1TPM2TPM3TPM1TNNT3MYOZ1CAH3MYL6BMYL3TNNI1TNNI2MYL1MLRSMLRVTNNC1TNNC2MYGMYL6HBBHBDHBA

Paper: PMC5217348
